Gene lists read by software from the paper's tables and supplementary files (Rummagene). Names were converted to human gene symbols, whatever the organism studied; row order is not kept.

Genes (2129): AAMDC, AARSD1, ABCA5, ABCB6, ABCC5, ABCC9, ABCF1, ABCF2, ABLIM2, ABRA, ABRAXAS1, ABRAXAS2, ABTB2, ACAA2, ACACB, ACADM, ACADS, ACADSB, ACADVL, ACAT1, ACHE, ACO2, ACOT13, ACOT2, ACSF2, ACSL1, ACSS2, ACTA1, ACTN2, ACTR1A, ACYP2, ADAMTS17, ADCY2, ADCY9, ADHFE1, ADPRH, ADPRHL1, ADRM1, ADSL, ADSS1, AFAP1L1, AFF1, AFG3L2, AGL, AGMAT, AGO2, AGPAT3, AIMP1, AIMP2, AK1, AK3, AKAP1, AKAP6, AKIRIN2, AKR1B15, AKR1C2, AKT1S1, AKT2, AKTIP, ALDH1L1, ALDH4A1, ALDOA, ALKBH3, ALKBH5, ALPK2, ALPK3, AMFR, AMOTL1, AMPD1, AMPD3, ANAPC11, ANAPC16, ANK1, ANKRD1, ANKRD10, ANKRD2, ANKRD23, ANKRD26, ANKRD27, ANKRD28, ANKRD39, ANKRD40, ANKRD46, ANKRD9, ANO5, ANO6, ANXA7, AP3S2, AP4E1, APEH, APOBEC2, APOL5, APPL1, ARFGAP2, ARG2, ARID5B, ARIH1, ARIH2, ARK2N, ARL5A, ARL8B, ARMC5, ARMC8, ARRDC2, ART1, ART3, ART5, ASAP3, ASB10, ASB14, ASB15, ASB16, ASB18, ASB2, ASB4, ASB5, ASB8, ASCL5, ASNSD1, ASPSCR1, ATAD2, ATAD3A, ATE1, ATF1, ATG4D, ATG9A, ATL2, ATOH8, ATOSA, ATP1A2, ATP1A4, ATP1B1, ATP23, ATP2A1, ATP2A2, ATP5F1A, ATP5F1B, ATP5F1C, ATP5F1D, ATP5MC1, ATP5MC2, ATP5MC3, ATP5ME, ATP5MF, ATP5MK, ATP5PB, ATP5PD, ATP5PF, ATP5PO, ATPAF1, ATXN7L2, AURKAIP1, AVEN, AVIL, B3GALNT2, B3GALT1, B3GNT5, B4GALT5, BABAM1, BACH1, BACH2, BAG1, BAG3, BAG6, BANF1, BCAR1, BCCIP, BCKDHA, BCKDK, BCL2L13, BCL6, BCL7B, BECN1, BEST3, BFAR, BHLHE40, BIN1, BLCAP, BLOC1S1, BLOC1S2, BLTP3A, BLTP3B, BLVRB, BMAL1, BMS1, BNIP3, BOD1, BOLA3, BORCS6, BPNT2, BRD4, BRF2, BRI3, BTBD1, BTBD6, BTF3L4, BUD23, BYSL, BZW2, C10orf71, C14orf39, C15orf61, C18orf21, C19orf12, C19orf47, C1QBP, C1QTNF9, C1orf198, C1orf21, C22orf39, C2orf68, C4orf54, C5orf22, CA3, CAB39, CACNA1S, CACNA2D1, CACNA2D3, CACNB1, CACNG1, CACNG6, CALML6, CAMK2D, CAMSAP1, CAND2, CAP2, CAPN3, CAPN7, CAPZA2, CARM1, CASQ1, CASQ2, CAST, CASZ1, CAV3, CAVIN4, CBFB, CBLL1, CCDC124, CCDC127, CCDC28B, CCDC43, CCDC47, CCDC69, CCDC9B, CCNG1, CCR3, CCSER2, CCT5, CCT6A, CCT7, CD55, CDC34, CDC37L1, CDC42EP3, CDC5L, CDH15, CDK11B, CDK5RAP2, CDNF, CDV3, CEBPB, CEBPG, CEBPZ, CEBPZOS, CECR2, CEP20, CEP350, CEP63, CEP68, CEP85, CEP85L, CERT1, CES3, CFAP126, CFAP46, CFAP61, CFL2, CFLAR, CGB7, CHAC1, CHAC2, CHAF1A, CHAF1B, CHCHD10, CHCHD2, CHCHD3, CHCHD4, CHD7, CHMP1B, CHMP6, CHP1, CHRNA1, CHRNA10, CHRNB1, CHRND, CHRNG, CHURC1, CIAO2B, CIART, CIMAP1D, CIMIP2B, CIPC, CIROZ, CISD1, CISH, CKAP5, CKM, CKMT2, CLASP1, CLCN1, CLDN25, CLIC5, CLIP1, CLIP4, CLOCK, CLPP, CLPX, CLTB, CLTCL1, CLUH, CLYBL, CMBL, CMSS1, CMYA5, CNBP, CNKSR1, CNNM4, CNOT4, CNOT7, CNST, CNTFR, COA6, COA7, COA8, COBL, COG4, COL4A3, COLQ, COPS2, COPS3, COPS4, COPS5, COPS8, COPZ2, COQ10A, COQ2, COQ3, COQ5, COQ6, COQ7, COQ8A, COQ9, CORO6, COX10, COX11, COX14, COX15, COX16, COX17, COX4I1, COX5A, COX5B, COX6A2, COX6B1, COX6C, COX7A1, COX7C, COX8A, COXFA4, CPEB3, CPEB4, CPSF2, CPT1B, CPT2, CRAT, CRKL, CRLS1, CRNKL1, CRY2, CRYAB, CS, CSDE1, CSNK2A1, CSNK2A3, CSPP1, CSRP3, CTDNEP1, CTNNA3, CUEDC1, CUL1, CUL2, CUL3, CUL4A, CUL5, CUTC, CWC15, CXCR6, CYB5R1, CYC1, CYCS, CYLD, CYREN, CYSTM1, DAG1, DAP3, DAPK2, DBNDD1, DCAF1, DCAF11, DCAF5, DCAF6, DCAF8, DCTN4, DCUN1D1, DCUN1D2, DCUN1D5, DDB1, DDI2, DDIT4L, DDN, DDX1, DDX19A, DDX21, DDX28, DDX46, DDX54, DDX59, DEDD, DENND2C, DENND4B, DEPTOR, DERL1, DES, DET1, DGCR6, DGKD, DGLUCY, DHPS, DHRS7, DHRS7B, DHRS7C, DHTKD1, DHX29, DHX36, DHX37, DIAPH1, DIP2C, DIS3L, DLAT, DLD, DLGAP4, DLST, DMAC1, DMAC2L, DMPK, DNAAF9, DNAJA2, DNAJA3, DNAJA4, DNAJB5, DNAJB6, DNAJC11, DNAJC19, DNAJC2, DNAJC21, DNAJC24, DNAJC7, DNASE2B, DNPEP, DNTTIP1, DNTTIP2, DOK5, DOK7, DPF3, DPH2, DPH3, DPP3, DPP8, DPP9, DPRX, DRG1, DTWD2, DUSP26, DUSP28, DUSP29, DUSP3, DVL1, DYM, DYNC1LI1, DYRK1A, DYRK1B, DYRK2, DYSF, E2F3, E2F6, E2F8, ECH1, ECHDC3, ECI1, ECI2, ECPAS, ECSIT, EEF1A2, EEF1B2, EEF1G, EEF2, EEPD1, EFCAB7, EFTUD2, EGF, EGFLAM, EGLN1, EHBP1L1, EI24, EIF1, EIF2A, EIF2B2, EIF2B3, EIF2B5, EIF2S1, EIF2S2, EIF3A, EIF3B, EIF3C, EIF3CL, EIF3G, EIF3I, EIF3J, EIF3K, EIF4A2, EIF4B, EIF4E2, EIF4E3, EIF4EBP1, EIF4EBP2, EIF4EBP3, EIF4G1, EIF4H, EIF5, EIF5A, EIF5AL1, EIF5B, ELAC2, ELOC, ELP3, EMC3, EMC4, EMC6, EN1, ENAM, ENDOG, ENO3, ENPP4, ENSA, ENTREP1, EPDR1, EPM2A, EPN1, EPRS1, EPS15L1, ERFE, ERRFI1, ESRRA, ESRRB, ETF1, ETFA, ETFB, ETFDH, ETFRF1, EXOC3, EXOC4, EXOC6, EXOC8, EXOSC5, EYA4, FABP3, FAF1, FAM120A, FAM174A, FAM184B, FAM220A, FAM222B, FAM234A, FAM53B, FAM53C, FAM78A, FAM78B, FAM89B, FAN1, FANCE, FARSB, FASTK, FASTKD2, FASTKD4, FASTKD5, FBP2, FBXL17, FBXO10, FBXO30, FBXO31, FBXO32, FBXO34, FBXO40, FBXO6, FBXW5, FECH, FEM1A, FEM1B, FEM1C, FEZ2, FGF6, FGGY, FH, FHIP1A, FHL3, FHOD1, FHOD3, FILIP1, FIS1, FITM1, FKBP3, FKBP5, FLII, FLNC, FMC1, FNDC5, FOXJ2, FOXJ3, FOXK2, FOXN3, FOXO1, FOXO3, FREM2, FRMD3, FSD1L, FSD2, FTCDNL1, FXN, FXR1, FXR2, FXYD1, FYB2, FYCO1, FYTTD1, FZD9, G3BP1, G3BP2, GABARAPL1, GADD45A, GADD45G, GADD45GIP1, GADL1, GALNT2, GAMT, GAPDH, GATD3, GBE1, GBF1, GBX1, GCFC2, GCLM, GCN1, GDNF, GEMIN5, GFM1, GFM2, GGT7, GHITM, GHR, GID4, GIGYF2, GKAP1, GLO1, GLRX, GLRX2, GLRX5, GLUL, GMPR, GNA13, GNG5, GNL2, GNL3, GNPAT, GOLGA4, GOT1, GOT2, GPAT3, GPAT4, GPATCH3, GPATCH4, GPATCH8, GPC1, GPD1, GPD1L, GPD2, GPN3, GPR157, GPRC5C, GPS1, GPS2, GPT, GPT2, GRB10, GREB1L, GRK7, GRPEL1, GRSF1, GSPT1, GSTZ1, GTF2IRD1, GTF3A, GTF3C6, GTPBP4, GTPBP8, GUCD1, GUF1, GYG1, GYS1, H1-2, H2BC21, H2BC4, H4C8, H6PD, HACD1, HADH, HADHA, HADHB, HAGH, HAT1, HAX1, HBP1, HBS1L, HCFC1R1, HCFC2, HDAC4, HDGF, HDIP1, HDLBP, HECTD1, HERC1, HEXIM2, HGH1, HHATL, HIBADH, HIF1AN, HIGD2A, HINT3, HIPK3, HJV, HK1, HK2, HMBS, HOMER1, HOMER2, HOMER3, HOXA10, HOXA7, HOXA9, HOXC10, HOXC8, HOXC9, HRC, HSDL2, HSF1, HSF2, HSP90AB1, HSPA2, HSPA4, HSPA8, HSPA9, HSPB1, HSPB2, HSPB3, HSPB6, HSPB7, HSPB8, HSPBAP1, HYAL4, HYCC1, IARS2, IBA57, IBTK, ICE1, ICMT, IDE, IDH2, IDH3A, IDI1, IDI2, IER3IP1, IER5, IFRD2, IGDCC4, IGF2R, IGFN1, IL12RB2, IL17D, IL31, IL6R, ILRUN, IMMT, IMP4, IMPA2, IMPDH2, ING2, INTS1, IP6K3, IPO13, IPO4, IPO5, IPO7, IRAK2, ISCA1, ISCU, ITGA7, ITGB6, IWS1, JMJD6, JPH1, JPH2, JSRP1, KANSL2, KANSL3, KARS1, KAT14, KAT2B, KBTBD12, KBTBD13, KBTBD2, KBTBD4, KCMF1, KCNA7, KCNJ11, KCNJ12, KCNN3, KCNQ5, KCNS3, KDM1B, KDM3B, KDM7A, KEAP1, KGD4, KHDRBS3, KIAA0232, KIAA1143, KIAA1217, KIF13A, KIF16B, KIF1B, KIF1C, KLF10, KLF15, KLF9, KLHL11, KLHL21, KLHL24, KLHL27, KLHL30, KLHL31, KLHL33, KLHL38, KLHL40, KLHL41, KLHL8, KMT2C, KPNA1, KPNA3, KPNA4, KPNA6, KPNB1, KRR1, KRTAP19-3, KTN1, L2HGDH, LACTB, LAPTM4B, LARGE1, LARP4, LARP4B, LARS1, LBX1, LDAF1, LDB3, LDHA, LDHD, LGR5, LIAS, LIMCH1, LIMD1, LIMS1, LIMS3, LIN7B, LINGO4, LIPT2, LMCD1, LMO1, LMO7, LMOD2, LMOD3, LNPK, LPIN1, LRPPRC, LRRC14B, LRRC2, LRRC20, LRRC30, LRRC38, LRRC39, LRRC47, LRRC66, LRRFIP2, LSM10, LSMEM1, LSMEM2, LTAP1, LYPLA1, LYRM2, LYRM7, MACO1, MACROD1, MAF1, MAFA, MAFF, MAFG, MAIP1, MALSU1, MAMSTR, MAN2A2, MAP1LC3B, MAP2K1, MAP2K2, MAP2K3, MAP2K6, MAP2K7, MAP3K20, MAP3K7CL, MAP4, MAP4K3, MAP7D1, MAPDA, MAPK12, MAPK6, MAPKAPK2, MAPKAPK3, MAPRE3, MAPT, MARCHF6, MAST2, MAVS, MB, MBNL1, MCFD2, MCM3AP, MCM8, MCPH1, MCRIP2, MCU, MDH2, ME1, ME2, MECR, MED13, MED24, MED25, MEF2A, MEF2C, MEF2D, MEMO1, MESP1, MET, METAP2, METTL21C, METTL22, MFN2, MIB2, MICOS13, MICU1, MIDN, MIEF2, MIF4GD, MIMS1, MIOS, MITF, MIX23, MKNK2, MLH1, MLIP, MLX, MLXIP, MLYCD, MMAA, MMADHC, MN1, MNAT1, MOB4, MPC2, MPHOSPH10, MPV17L, MRLN, MRM3, MRPL1, MRPL12, MRPL14, MRPL15, MRPL19, MRPL2, MRPL20, MRPL23, MRPL24, MRPL27, MRPL3, MRPL30, MRPL33, MRPL34, MRPL35, MRPL36, MRPL37, MRPL38, MRPL39, MRPL40, MRPL44, MRPL46, MRPL51, MRPL57, MRPL58, MRPS10, MRPS15, MRPS16, MRPS17, MRPS18A, MRPS18B, MRPS2, MRPS22, MRPS23, MRPS24, MRPS27, MRPS28, MRPS30, MRPS33, MRPS35, MRPS5, MRPS7, MRPS9, MRS2, MSH4, MSI2, MSS51, MSTN, MT1X, MT2A, MTCH2, MTERF3, MTFR1L, MTHFD1, MTIF2, MTLN, MTMR14, MTNAP1, MTOR, MTRES1, MTREX, MTRR, MTUS1, MTX2, MUL1, MUSK, MUSTN1, MYADML2, MYBPC1, MYBPC2, MYBPH, MYF5, MYF6, MYH1, MYH13, MYH14, MYH2, MYH3, MYH4, MYH7, MYH7B, MYH8, MYL1, MYL10, MYL11, MYL12A, MYL2, MYL3, MYL6B, MYLK2, MYLK3, MYLK4, MYMK, MYO18A, MYO18B, MYOD1, MYOG, MYOM1, MYOM2, MYOM3, MYORG, MYOT, MYOZ1, MYOZ2, MYOZ3, MYPN, NAA15, NAA20, NAA25, NAA30, NAA50, NACA, NAF1, NANOS1, NAP1L4, NARS1, NARS2, NBR1, NCOA1, NCOA3, NDRG2, NDUFA10, NDUFA12, NDUFA13, NDUFA2, NDUFA3, NDUFA5, NDUFA6, NDUFA7, NDUFA8, NDUFA9, NDUFAB1, NDUFAF1, NDUFAF2, NDUFAF4, NDUFAF5, NDUFAF6, NDUFAF7, NDUFB1, NDUFB10, NDUFB2, NDUFB3, NDUFB4, NDUFB5, NDUFB6, NDUFB7, NDUFB9, NDUFC1, NDUFC2, NDUFS1, NDUFS2, NDUFS3, NDUFS4, NDUFS5, NDUFS6, NDUFS7, NDUFS8, NDUFV1, NDUFV2, NDUFV3, NEB, NECAB3, NEDD1, NEDD4, NEK10, NEK9, NEU3, NEURL1, NEXN, NFATC1, NFATC3, NFE2L1, NFIC, NFIL3, NFIX, NFU1, NFX1, NGLY1, NGRN, NHEJ1, NHLRC2, NINJ2, NIPSNAP2, NIPSNAP3B, NKAIN1, NKIRAS1, NKIRAS2, NLN, NMNAT1, NMNAT3, NMRK2, NNMT, NNT, NOA1, NOAZFP, NOC2L, NOCT, NODAL, NOG, NOL3, NOMO1, NOMO3, NOP14, NOP16, NOP2, NOP9, NOS1, NOSIP, NOTUM, NPEPPS, NPHP1, NPLOC4, NQO2, NR1D2, NR1H2, NR2C2, NR3C1, NR4A3, NRAP, NRBP1, NRDC, NRG2, NRIP1, NSFL1C, NSMCE2, NSUN5, NT5C1A, NT5C3A, NT5M, NTF4, NTMT1, NUAK1, NUDT13, NUDT19, NUDT8, NUP88, NUP98, NXN, NXPE3, NYAP2, OAZ2, OBSCN, ODC1, OGDH, OGFOD1, OIP5, OLA1, OPA1, OPA3, OPLAH, OPN4, OPTN, OR10Q1, OR1E1, OR2K2, OSBP, OSBPL11, OSBPL1A, OSBPL6, OSBPL9, OSER1, OSGIN1, OSTN, OTUD1, OTUD4, OXA1L, OXSR1, P2RX5, P2RX6, P2RY2, P4HA1, PA2G4, PABPC4, PACSIN3, PADI2, PAFAH2, PAIP1, PALMD, PALS2, PAM16, PANK1, PANK4, PANX1, PARD3, PARK7, PARVB, PATL1, PAX1, PAX3, PAX7, PCBD2, PCBP1, PCBP4, PCCB, PCM1, PCMT1, PCMTD1, PCNT, PCYT1A, PDAP1, PDCD2L, PDCL3, PDE11A, PDE4B, PDE4D, PDE4DIP, PDE7A, PDF, PDHB, PDHX, PDK2, PDK4, PDLIM1, PDLIM3, PDLIM5, PEBP4, PELP1, PER1, PERM1, PEX13, PEX5, PFDN2, PFKFB2, PFKFB3, PFKM, PFN2, PGAM5, PGM1, PGP, PGPEP1L, PHAF1, PHB2, PHC2, PHF20, PHKB, PHKG1, PHPT1, PHTF2, PHYH, PIAS2, PIERCE2, PIK3CB, PINK1, PITRM1, PITX2, PITX3, PKDCC, PKIA, PKM, PKNOX2, PLA1A, PLA2G15, PLA2G4C, PLAA, PLAAT1, PLCD3, PLCD4, PLCL2, PLEC, PLEKHF1, PLEKHM2, PLGRKT, PLIN2, PLIN3, PLIN4, PLIN5, PLPP7, PM20D2, PMF1, PNO1, PNPLA8, PNPO, PNPT1, PNRC1, POLD2, POLDIP2, POLE3, POLR1A, POLR2B, POLR2C, POLR2D, POLR2I, POLR2J, POLR3A, POLR3D, POLR3E, POLR3GL, POLRMT, POMGNT1, POMP, POMT2, POP7, POPDC1, POPDC2, POPDC3, POU4F1, PPARA, PPARGC1A, PPDPFL, PPID, PPM1A, PPM1B, PPM1J, PPM1L, PPP1CB, PPP1CC, PPP1R14B, PPP1R14C, PPP1R1A, PPP1R2, PPP1R27, PPP1R3A, PPP1R3B, PPP1R3C, PPP2R3A, PPP3CB, PPP3CC, PPP6C, PPTC7, PRADC1, PRCC, PRDM10, PRDX2, PRDX3, PRDX6, PREB, PREP, PRKAA2, PRKAB2, PRKACA, PRKAG1, PRKAG3, PRKAR1A, PRKAR2A, PRKCQ, PRKG1, PRKN, PRKRA, PRMT1, PRMT5, PROB1, PRODH, PRPF8, PRPH2, PRSS56, PRUNE1, PSMA1, PSMA2, PSMA3, PSMA4, PSMA5, PSMA6, PSMA7, PSMB1, PSMB2, PSMB5, PSMB6, PSMB7, PSMC1, PSMC2, PSMC3, PSMC4, PSMC5, PSMC6, PSMD1, PSMD11, PSMD12, PSMD13, PSMD14, PSMD2, PSMD3, PSMD4, PSMD6, PSMD7, PSMD8, PSME4, PSMF1, PSTPIP2, PTCD1, PTCD2, PTCD3, PTGES2, PTGES3L, PTGR2, PTGR3, PTP4A1, PTP4A2, PTP4A3, PTPN11, PTPN14, PTPN3, PUS3, PUS7, PVRIG, PXN, PYGM, PYGO1, PYROXD1, QRSL1, RAB10, RAB12, RAB21, RAB2A, RAB5IF, RAB7A, RABEP1, RABGGTB, RABL6, RAD23A, RAD23B, RAF1, RALGAPA2, RANBP10, RANBP2, RANBP9, RAPGEF1, RAPSN, RASA4, RASA4B, RASD1, RB1CC1, RBFOX1, RBM15, RBM18, RBM20, RBM24, RBM38, RC3H1, RCOR3, RCSD1, RDX, RELT, REPIN1, RERE, RETREG1, REXO4, RFESD, RFX7, RGMA, RGP1, RGS9BP, RHOBTB1, RHOQ, RHOU, RIC1, RIF1, RILP, RILPL1, RINT1, RIOK3, RIOX2, RITA1, RMDN1, RMND5A, RNASEH1, RNF10, RNF114, RNF123, RNF144B, RNF157, RNF31, RNF34, RNPEPL1, RNPS1, ROCK2, RORA, RORC, RP9, RPA1, RPA2, RPAP1, RPAP3, RPF2, RPIA, RPL29, RPL37A, RPL38, RPL3L, RPLP1, RPP14, RPP25L, RPRD1B, RPS25, RPS26, RPS6KA5, RPS6KB1, RPTOR, RPUSD3, RPUSD4, RRAD, RRAGD, RRM2B, RRN3, RRP12, RRP15, RRS1, RSAD1, RSL1D1, RTN2, RTN4IP1, RTP2, RUNX1, RWDD1, RWDD2B, RWDD4, RXRA, RXRG, RYR1, RYR3, S100A1, SACS, SAMD13, SAMD4A, SAMD8, SAMM50, SAR1B, SATB1, SBDS, SBK1, SBK3, SCARB2, SCHIP1, SCN1B, SCN4A, SCRN3, SCT, SCYL1, SDHA, SDHB, SDHC, SDHD, SELENOK, SELENOW, SEMA4D, SEMA6C, SENP8, SERBP1, SERINC2, SESN1, SETD3, SETD7, SF3A3, SFMBT1, SFXN4, SGCA, SGCB, SGCD, SGCG, SGF29, SGTA, SH2B2, SH2D1B, SH3BGR, SH3GLB1, SH3RF2, SHISA2, SHISA4, SHLD1, SIK2, SIRAL1, SIRT2, SIRT4, SIRT5, SIX1, SIX2, SIX4, SLAIN2, SLC15A4, SLC16A1, SLC16A10, SLC16A3, SLC16A6, SLC19A2, SLC20A2, SLC22A3, SLC22A4, SLC22A5, SLC24A3, SLC25A11, SLC25A12, SLC25A20, SLC25A25, SLC25A26, SLC25A3, SLC25A30, SLC25A33, SLC25A34, SLC25A4, SLC25A42, SLC25A46, SLC29A2, SLC2A4, SLC2A5, SLC35A4, SLC35B1, SLC35E4, SLC36A2, SLC37A4, SLC38A1, SLC43A2, SLC47A1, SLC49A4, SLC6A6, SLC7A2, SLC7A6, SLC7A8, SLC8A3, SLC9A2, SLCO5A1, SLFN5, SLIRP, SLN, SLU7, SMAD3, SMAD4, SMAP1, SMARCD3, SMCO1, SMDT1, SMG1, SMIM20, SMIM26, SMIM30, SMPDL3A, SMTNL1, SMTNL2, SMYD1, SMYD2, SMYD4, SNAI3, SNAP29, SNAPC5, SNAPIN, SNN, SNRNP25, SNRNP27, SNRNP35, SNTA1, SOCS6, SORT1, SOS2, SOX6, SPAG7, SPAG9, SPDYA, SPEG, SPMIP1, SPPL2A, SPR, SPRTN, SPRYD4, SPRYD7, SPTB, SQOR, SQSTM1, SRL, SRP68, SRRD, SRXN1, SSH2, SSPN, SSU72, ST13, ST3GAL1, ST3GAL3, STAC3, STAM, STARD7, STAT5B, STAU2, STBD1, STEAP3, STH, STIM1, STK11, STK25, STK40, STOML2, STRADB, STRAP, STRIP2, STRN3, STUB1, STX17, STYX, STYXL2, SUCLA2, SUCLG1, SUCLG2, SUPV3L1, SVIL, SYNC, SYNE2, SYNGR2, SYNM, SYNPO, SYNPO2, SYNPO2L, SYPL2, TAB2, TACC2, TACO1, TADA2B, TAF13, TAF3, TAF7, TAL2, TANGO6, TAPT1, TARS2, TARS3, TATDN1, TATDN3, TBC1D1, TBC1D15, TBC1D17, TBC1D22B, TBC1D4, TBC1D8, TBL3, TBX1, TBX15, TCAIM, TCAP, TCEA3, TCF15, TEAD1, TEAD4, TESK1, TEX2, TFB1M, TFB2M, TFEB, TFIP11, TGFB3, TGM7, THAP11, THAP4, THAP9, THBS4, THNSL2, THRAP3, TIMM17A, TIMM21, TIMM23B, TIMM29, TIMM44, TIMM50, TIMM8B, TIMMDC1, TLE1, TLR9, TM6SF1, TMCC1, TMCC3, TMED1, TMED5, TMEM11, TMEM140, TMEM143, TMEM14B, TMEM150A, TMEM161A, TMEM182, TMEM186, TMEM201, TMEM233, TMEM38A, TMEM38B, TMEM52, TMEM63B, TMEM65, TMEM70, TMOD1, TMOD4, TNIP1, TNK2, TNKS, TNKS2, TNNC1, TNNC2, TNNI1, TNNI2, TNNT1, TNNT3, TNPO3, TOB2, TOGARAM2, TOM1, TOMM7, TOMM70, TOX4, TP63, TPD52L1, TPI1, TPM1, TPM2, TPM3, TPP2, TPRKB, TPT1, TRAK1, TRAP1, TRAPPC2B, TRAPPC9, TRDN, TRIAP1, TRIM32, TRIM45, TRIM54, TRIM55, TRIM63, TRIM7, TRIM72, TRIP10, TRIP12, TRMT10C, TRMT1L, TRMT6, TRPT1, TSFM, TSG101, TSLIG3A, TSNAX, TSR1, TTC33, TTC4, TTI1, TTL, TTLL11, TTN, TUBA4A, TUBA8, TUFM, TUT4, TWF2, TWNK, TXLNB, TXN2, TXNL1, TYW1, UACA, UBAC1, UBALD2, UBAP1, UBAP2, UBB, UBC, UBE2B, UBE2D1, UBE2D2, UBE2D3, UBE2D4, UBE2E3, UBE2G1, UBE2G2, UBE2M, UBE2QL1, UBE2R2, UBE3A, UBE3B, UBE3C, UBE4B, UBFD1, UBIAD1, UBL7, UBOX5, UBQLN1, UBQLN4, UBR2, UBR3, UBR4, UBXN1, UBXN2A, UCHL3, UCHL5, UCP2, UCP3, UFD1, UFSP1, UFSP2, UGP2, UGT3A1, UHMK1, ULK1, UNC45B, UNG, UPK3A, UQCC1, UQCC2, UQCC6, UQCR10, UQCR11, UQCRB, UQCRC1, UQCRC2, UQCRFS1, UQCRQ, URB2, URI1, USF3, USO1, USP10, USP13, USP14, USP19, USP2, USP22, USP24, USP25, USP28, USP32, USP38, USP39, USP47, USP5, USP54, USP6, USP7, UTP11, UTP4, VAMP5, VAPB, VARS1, VCP, VDAC1, VDAC2, VDAC3, VEGFA, VEZF1, VEZT, VGLL2, VLDLR, VPS13A, VPS37A, VPS4A, VPS72, VTA1, VWA7, VWA8, WAPL, WBP1L, WBP4, WDR3, WDR43, WDR62, WDR74, WDR77, WDTC1, WHAMM, WIPF3, WIPI1, WNK2, WNT9A, WTAP, WWP1, XIRP1, XIRP2, XPO4, XTBD1, YAF2, YBX1, YBX3, YIPF7, YME1L1, YPEL1, YTHDF1, YTHDF3, YWHAE, YWHAG, YY1AP1, ZBTB16, ZBTB38, ZBTB42, ZBTB43, ZBTB44, ZBTB47, ZC3H12C, ZC3HC1, ZCCHC2, ZCWPW2, ZEB1, ZFAND3, ZFAND5, ZFAND6, ZFAT, ZFHX3, ZFP3, ZFP91, ZFYVE9, ZHX2, ZMAT5, ZNF106, ZNF143, ZNF146, ZNF181, ZNF32, ZNF358, ZNF385B, ZNF423, ZNF438, ZNF485, ZNF524, ZNF532, ZNF556, ZNF579, ZNF592, ZNF593, ZNF622, ZNF628, ZNF641, ZNF672, ZNF703, ZNF768, ZNF770, ZNF774, ZNF784, ZNF787, ZNF853, ZNF865, ZNG1B, ZNRF1, ZRANB1, ZSCAN10, ZW10, ZXDC, ZYG11B, ZZEF1
Column: 41467_2020_20087_MOESM11_ESM.xlsx-Supplementary_Data_8B-FinucaneSEG_Muscle_Skeletal
Caption: S-LDSC. We determined that the non-coding annotations retained the bulk of the overall signals (**8**)  Supplementary Dataset 8

Paper: PMC7721881 (part 42 of 81)
